Source: Rummagene, which extracts columns of genes from supplementary tables. Genes are given as human symbols even where the study used another organism, and not in the table's order.

Genes (13): CD24, CD44, DAP3, ESR1, HNF4A, IL6, LIF, LONP1, SIRT3, STAT3, SYVN1, TFE3, TLR4
Column: nihms-1775095.nxml--Upstream_regulator
Caption: 1, glutathione peroxidase 3, and X-linked inhibitor of apoptosis (Figure 1b – 1c and **Extended Data Table 2**)  Upstream regulators predicted by Ingenuity Pathway AnalysisActinoninSIRT3LovastatinHNF4ADAP3LONP1TFE3IL6TLR4CD3CD44SYVN1CD24LIFSTAT3Pirinixic acidInsulinESR1

Paper: PMC9390974
